Paper: PMC12175218
Gene lists read by software from the paper's tables and supplementary files (Rummagene). Names were converted to human gene symbols, whatever the organism studied; row order is not kept.

Column: v1.xml-Table_3-Gene_name
Genes (12): AKT1 FOS IKBKB JUN MAPK13 MAPK8 MAPK9 NFKB1 PIK3CA RAC1 RELA TNF
